Paper: PMC6284381
Gene lists read by software from the paper's tables and supplementary files (Rummagene). Names were converted to human gene symbols, whatever the organism studied; row order is not kept.

Column: EMMM-10-e9443-s004.xlsx-Dataset_EV2b-Unnamed_2
Caption: Sanger sequencing (Appendix Fig S2; three patients) or by MLPA analysis for SIL‐TAL1 fusions (**Dataset EV2a**)  Dataset EV2  Click here for additional data file
Genes (495): ABCA13, ABCA9, ABCB11, ABCC3, ABCC9, ACTB, ACTR1A, ADA, ADAMTS14, ADAMTS2, ADCY7, ADD2, ADGB, ADGRB3, ADGRG2, ADGRG3, ADGRV1, AGBL4, AGBL5, AKAP12, AKR1C2, ALOX5, ALX4, AMER3, ANKRD18B, ANKRD33, ANKS1B, ANXA11, AP2A1, APC2, APOBR, AQR, ARAF, ARFGEF3, ARHGAP42, ARHGEF15, ARID1A, ARMC9, ARRDC2, ASCC3, ASIC1, ASNSD1, ATP1A2, ATRN, ATXN7, B3GNT9, BARHL2, BCL11B, BLTP3B, BMI1, BNC1, BOD1L1, BRAF, BSN, BTBD18, BUB1B, C10orf71, C10orf90, C1QTNF5, CAAP1, CABP1, CAND1, CASTOR1, CATSPERE, CCDC146, CCHCR1, CCND3, CCPG1, CCR7, CD38, CD82, CDC42EP3, CDH23, CDK5RAP3, CDKN1B, CELSR1, CELSR3, CERK, CFAP410, CFAP43, CFAP46, CHD3, CHD4, CHRM4, CHTF18, CIP2A, CLCF1, CLDN2, CLIC3, CLIC4, CNGA2, CNOT6, COL4A2, COL6A3, CPA1, CPNE2, CRACD, CSK, CSMD1, CSMD3, CTSB, CUL4B, CXCR1, CYB5R4, CYP17A1, CYP1B1, CYP2W1, DBNDD2, DCAF5, DCAF6, DCAKD, DCC, DEAF1, DENND4B, DGKG, DHPS, DHX8, DICER1, DLC1, DMBT1, DNAH6, DNAJC10, DNHD1, DNM2, DNMBP, DOCK10, DOCK5, DOP1A, DRC5, DRC7, DRD5, DSCAM, DSP, DTNB, DTX1, DYNC2H1, DYRK2, EDNRB, EFR3A, EHMT2, EIF2AK1, EIPR1, ELOA2, ELOVL7, EPN3, ERBB4, ERICH3, ESF1, ESYT1, EVPL, F11, FAM120A, FAM53A, FANCM, FBXL13, FBXO32, FBXO48, FBXW7, FCGR2A, FCHSD2, FJX1, FKBP5, FLG2, FNIP2, FOXO3, FREM1, FREM2, FRY, GAB3, GABPB1, GAL3ST4, GAPDHS, GNB1, GNL2, GPR158, GPR179, GPRC5A, GRK2, GRXCR1, GSE1, GTPBP2, GUCY1A2, HAPLN4, HBB, HCFC1, HECTD4, HK2, HPS3, HSP90B1, IFNL2, IKZF5, IL7R, IMPG1, INHBB, INHBC, IQGAP2, IQSEC3, IQUB, IRF8, IZUMO1, JAKMIP1, KALRN, KBTBD6, KCNK15, KCNN4, KIAA0319, KIRREL3, KLB, KMT2C, KMT2D, KNOP1, KRT27, KRT37, LAMB1, LAMC1, LATS2, LEF1, LHFPL4, LHX9, LILRB1, LIMCH1, LLGL1, LLGL2, LMCD1, LNX1, LRRK2, LRRTM4, LRTM3, LSR, LTBP2, LZTS2, MACF1, MAGEA10, MAGEA8, MAGI2, MAP1B, MARCO, MATK, MCM9, MDN1, MED12, MED25, METTL14, MFN1, MGA, MICAL2, MN1, MRGPRE, MROH7, MRTFA, MSMO1, MUC12, MUC5B, MYH11, MYH14, MYH3, MYO1C, MYO1E, N4BP1, NAA40, NAALAD2, NAV2, NBAS, NCKAP5, NDE1, NDST4, NEB, NEDD4, NELL2, NFYC, NHLRC1, NLRX1, NMNAT2, NOTCH1, NPAT, NPC1L1, NPHP4, NPPA, NR0B2, NR2E3, NRAS, NRG2, NRXN1, NSD2, NSMAF, NT5C2, NUDCD1, NUP188, NUP214, OAS2, OCA2, OCRL, OGDH, OPN5, OPRD1, OR13F1, OR1E2, OR4D1, OR51I1, OR52K1, OR52K2, OR9A4, OSBPL3, OTUD7A, OXTR, PAPOLB, PAX1, PAX5, PBRM1, PCDHA1, PCDHA10, PCDHA6, PCDHAC1, PCDHAC2, PCDHB11, PCDHB3, PCK2, PDCD11, PHC3, PHF10, PHIP, PHKA2, PIH1D2, PIK3CA, PIK3R1, PINX1, PLAU, PLCB1, PLEKHG7, PLEKHM2, PLOD3, PLXNA4, PMS1, PMS2, PMVK, POLR1G, POLR2A, PPFIBP1, PPP1R26, PRDM15, PRIMA1, PRKAR2A, PRMT3, PRP4K, PRPF39, PRR12, PRRC2A, PRRT4, PSIP1, PTEN, PWP2, PXK, RAB40A, RABGEF1, RBAK, RBL1, RBMXL3, RC3H1, RHPN1, RIMBP2, RIMS2, RIN3, RIPK4, RNF111, RPL5, RPS11, RRAS2, RYR1, RYR2, RYR3, SAMM50, SAP130, SCFD2, SCP2, SEL1L, SELENBP1, SEMA6C, SEMA6D, SEPTIN9, SERPINB9, SESN1, SEZ6L, SGSH, SIRAL1, SLC1A5, SLC22A14, SLC25A27, SLC26A4, SLC27A1, SLC45A4, SLC5A10, SLC6A6, SLC7A13, SLITRK4, SLK, SLX4, SLX4IP, SMAD7, SMARCA1, SMARCA4, SMG7, SMIM43, SMTN, SORBS1, SORBS2, SORCS1, SOX3, SPA17, SPNS1, SPTAN1, SPTB, SPTBN1, SRA1, SRSF2, STAG2, STAT5B, TAF1B, TAMALIN, TBC1D26, TBCD, TBCK, TBL2, TBX22, TCF12, TCTN1, TEKTL1, TENM3, TERT, TGM1, TIMM8A, TKFC, TLN2, TMC1, TMCC3, TMED1, TMEM132D, TMEM160, TMEM174, TMEM74, TNRC6B, TOP2A, TP53, TPH2, TPM2, TPR, TRABD, TRIM60, TRIM71, TRIP4, TRPM3, TRPM5, TSSC4, TTLL1, TTLL10, TTLL5, TTN, TTYH1, TUBG2, TUBGCP6, UGT3A1, UNC13C, UNC5D, UNCX, UNK, USP29, USP37, USP7, VPS13D, WDFY3, WDR64, WDR7, WIF1, WSCD1, WT1, WWC1, XCL1, XPO1, XPO4, XPO5, YARS1, ZBTB2, ZBTB33, ZBTB42, ZDBF2, ZDHHC4, ZFHX3, ZHX3, ZNF496, ZNF512B, ZNF600, ZNF721, ZNF789, ZNF791, ZNF835, ZUP1

Column: EMMM-10-e9443-s004.xlsx-Dataset_EV2c-Unnamed_11
Caption: Sanger sequencing (Appendix Fig S2; three patients) or by MLPA analysis for SIL‐TAL1 fusions (**Dataset EV2a**)  Dataset EV2  Click here for additional data file
Genes (40): ANO10, ARHGEF18, ATM, CHRAC1, CHRD, COL6A3, CYSLTR2, FIZ1, GAPVD1, GPR158, HEPHL1, HPSE2, KIF1A, LBP, MAST3, NAP1L3, NOTCH1, OR11H1, PAPLN, PCDH15, PPP1R9A, PRSS35, RDH12, REDIC1, RHBDF1, RIPK1, RYR3, SEMA4C, SGCE, SKI, SLC22A11, SLC28A1, SLC2A5, SLC2A9, SMG7, SRSF1, SYT14, TPTE2, WDR88, XKR3
